Paper: PMC3061063
Gene lists read by software from the paper's tables and supplementary files (Rummagene). Names were converted to human gene symbols, whatever the organism studied; row order is not kept.

Column: supp_gkq1067_TableS3_pred_MtOperonsUpto60.txt--number_genes
Caption: Supplementary Data
Genes (6): WHR1, CLIC1, GPANK1, C6orf47, BAG6, MSH5

Column: supp_gkq1067_TableS1_pred_MlnewOperonsUpto60.txt--is_there_psgs
Caption: Supplementary Data
Genes (12): C6orf47, PSG6, PSG2, BAG6, PSG5, PSG7, PSG8, CLIC1, WHR1, GPANK1, PSG3, PSG4
